Paper: PMC12079317
Gene lists read by software from the paper's tables and supplementary files (Rummagene). Names were converted to human gene symbols, whatever the organism studied; row order is not kept.

Column: CPD-31-7-540_SD1.pdf-2-Unnamed_1; CPD-31-7-540_SD1.pdf-3-Unnamed_1
Genes (20): CCR7 CD19 CD1C CD2 CD3D CD3E CD68 CD79A CD8A CD8B GZMA HLA-DPA1 HLA-DPB1 HLA-DQB1 HLA-DRA ITGAM ITGAX MS4A1 NRP1 SIGLEC5
